Source: Rummagene, which extracts columns of genes from supplementary tables. Genes are given as human symbols even where the study used another organism, and not in the table's order.

Genes (1454): INSYN2B, SLC3A2, EVI5L, DDX39B, PIR, CLCN5, FBXO41, EFHB, TBC1D4, ZNF217, NTM, ILDR2, AMOT, ADAMTS12, TUNAR, TM4SF1, GP5, CDKN1C, POU2F2, CPEB1, NR4A2, CDH22, FREM2, COTL1, TGFBI, IL4R, CFAP20DC, H1-0, DIRAS2, ARHGAP21, CRAT, PCP4, FAM163A, SNAP25, SLC7A14, MAP3K19, SPRY2, EN1, SPAG6, DRC12, DUSP6, COL26A1, IL17RD, SCRN2, LMO1, HYLS1, ABHD2, CRAMP1, TRPM3, KIRREL1, LAMC1, PDE1A, CROCC2, RUSC1, UTP15, WDR4, NIPAL2, ITGB8, CADM1, NUP43, P4HA1, CRABP1, FURIN, GYPC, CARMIL2, NPIPB8, ATP1A2, PLCXD3, SKIL, MID1, CLIP4, PKDCC, RTL6, FNBP1, CCT5, PPIL6, ISOC1, CMYA5, ZBED8, TNC, TRMT1, MSX2, PRDX3, KCNK10, CFAP47, SLC1A2, TCP1, RASGEF1B, BICDL1, NFATC1, CNNM1, TMEM125, STAMBPL1, PKNOX2, HHIPL1, SLC35F1, SPIRE2, CFAP141, TFCP2L1, SCARB2, SCD, EPCIP, RAB11FIP1, LYPD6, TMEM164, TNNI1, PPP1R12C, HABP4, DLG4, TMEM150C, PLEKHG4, CHD9NB, EBF2, XXYLT1, SEMA4D, SLC45A3, TPD52L1, NELL2, KLHL35, STXBP6, COL4A6, SRGAP2C, CNTN3, PI15, SLIT1, CDH23, DOC2A, SPON1, LPCAT4, TAC1, CLSTN2, GUCY2D, PANX2, SPARCL1, WNT7A, APLP2, XKR7, MEIS3, TMEM59L, CDK1, ZNF584, MTFMT, ADAMTSL1, IKBKE, DYDC2, KCNJ12, PRKN, RGMA, EFCAB12, COBL, MYLIP, JUN, TMEM163, GALNT5, CDH2, RRP15, ADCY9, TSTD1, SRGAP2, HMGA2, INSM2, TPST1, LAMB1, STK32B, PTPRG, VANGL1, HMGN5, KCNH8, ADCY2, SAMD11, PTX3, TUBA4A, VAT1L, ATP2B1, LIN7B, ISL1, FGF17, TMEM132D, KIF19, SUV39H2, FAM181B, EN2, PCYOX1, CITED1, B3GNT9, TCEAL5, AKAP14, TPBG, CUEDC1, GOLGA5, SDC2, RFX3, CDH4, NEDD1, KCND2, SALL2, BAMBI, PGM5, CKAP2, ACAP3, CHD3, CYYR1, DGKI, LOC102724428, RGPD6, NTRK3, TBC1D3L, FGF18, ENO4, DNAAF3, TMEM151A, MYO1B, CD164, SLC7A8, SOSTDC1, NPHP1, WDR1, PTPRN, HS3ST4, PBXIP1, TNXB, MAPK13, COLEC12, SLC2A3, PLXNB2, SHISAL1, CDC20B, PTH2R, GDF5, RNF208, VGF, FLNC, EPHA8, PTER, SLC6A8, CCN2, PCDH8, PLA2G3, TMSB15A, PPP1R1A, GJA1, SGSM2, ARFGEF2, HOATZ, UGDH, LAMP5, PROX1, PTPRS, NAPB, SIAE, CKB, PHOX2B, CBARP, B3GNT2, CTNNA2, ZNF703, PTPRC, PARM1, COL5A2, SCNN1D, CFAP52, GRIA1, VGLL3, GOLT1A, ABRACL, VEGFB, NRP2, NEDD9, EFNB2, IGFBP6, KCNIP4, PSMD1, MLF1, MOCOS, TSPAN7, HYAL2, GRAMD2A, SSC4D, NKD1, CMPK2, SRGAP2B, SLIT2, LSAMP, TAFA4, PMAIP1, TXNIP, EHD2, SYNGR3, DLG2, PRODH, MICU3, LEF1, FOXP2, OSBPL7, CDH20, ZCCHC7, PPP2R5B, NPTX2, TMEM47, PHACTR3, LMX1A, CPLX1, EYA4, CDH6, CDC25B, IL6R, NRIP1, SLC20A1, POMT2, SULF1, OSBPL3, GRIK3, BOC, LRRC53, NR4A3, DYNLT5, TUBG2, SAMD5, YPEL3, TMEM45A, TRIL, SLC8A3, SSTR1, LMX1B, GATAD1, TPCN2, PGCKA1, CPXM1, KCNJ16, DHCR7, GRAMD1B, PIPOX, CASZ1, SPEF1, NDRG1, TMEM132C, CDH8, CALB1, MARCHF4, KLHL14, CHPF, RGPD1, SLC45A4, SERINC5, RRBP1, PALM3, SYN1, PCDHGB4, OCLN, MAP1LC3A, H2BC5, FABP7, KLHL4, FAM193B, CD36, TULP1, NDRG4, ENTREP2, PRMT8, EFNB3, AQP6, PDLIM3, TNNT1, HTR2C, TANC1, PRDM16, RGS19, SETMAR, WSCD2, PEX11A, KIF26B, PRDM12, E2F7, FBN1, RSPH1, CD59, DQX1, APP, LRRC71, GOLGA8A, PIF1, ATAD2, PTPRH, CALY, GPX3, CALU, DNAJC15, GAS7, CABYR, TLCD3B, GNB3, PC, FUT4, ROPN1B, LOC102723475, PRICKLE2, EPS8, COBLL1, SEPTIN4, GSTP1, PDE1B, SLC32A1, FADD, CA12, CNN2, ARMC3, ABCG1, KLRD1, SLC8A2, KAT14, PLTP, IRAK1, RNF152, PLEKHF2, ADI1, RRM2, IRX5, KHK, SOCS2, HSPB8, RILPL2, STAT2, TMEM126B, RGMB, GAREM2, BNIP3, FAM185A, TRMT9B, ZRSR2, COL9A1, DTX4, SV2C, TACR1, ALX4, LYNX1-SLURP2, HSPA8, COL9A2, CABCOCO1, SEMA3A, CYB561D1, IL1R1, PLEKHH1, TTBK1, CERCAM, TCEAL2, NTRK2, PSAT1, OTX2, FLRT2, DNAI3, MRC2, COG3, CIMIP2B, SRMS, ZNF185, PLXNC1, PTGER3, DECR1, SPA17, CIMAP3, SLC25A20, H2AC8, TNFRSF1B, CDK6, PDLIM5, PDPN, SORCS2, DRC11, MIPEP, ASIC4, UROC1, DNAJC22, KBTBD7, RHPN2, FRAS1, BCAM, TMEM132B, VCAM1, ALDH9A1, NUDT19, TBL1X, MYORG, ASIC1, CFAP144, PCDH7, ADAMTSL5, NEUROD1, FGF19, CACNA1A, TOM1L1, COL2A1, DNASE1, FGF8, HLA-E, SULT4A1, BCL2L10, DRC1, TNFRSF11B, NDUFAF4, SCG5, NYNRIN, FOXQ1, RIMKLA, MCFD2, ZIC2, RNF113A, IRX6, EPHA5, YAP1, HERC6, LRRC23, ATP4A, LMO3, PRNP, COX7B, CACNG8, PIERCE1, ZMAT3, C1QL2, MAOB, TMEM100, SRL, CES1, CANX, ZMYM5, SIAH3, HS3ST6, B3GALNT2, ALPK3, KCTD12, CA2, ETNK2, GRIN2D, VSTM2B, WNT8B, DACH2, LRRTM3, NYAP1, RND3, PDGFRA, TMEM123, ANKRD66, AK4, CAMK2N1, SIRT4, DIO3, CDS1, ZNF433, KCNJ9, KCTD16, ACAT2, ALK, ZNF503, EDNRA, SYN3, SPRED2, WNT4, POU6F2, EPB41L4A, CLYBL, SLC6A15, TMCC2, FBXO9, IRS4, ASTN1, CCDC170, CFLAR, BIRC7, MAL, FAM131C, RHCE, NMRAL1, ACACA, GAS2L3, LRRN2, LRATD2, DDX20, CRYBG3, KCNQ3, ERG28, CNTN2, SYP, COL24A1, RASGRF1, VCL, DSTN, UNC119B, HELZ2, OPN3, RAI2, WLS, EGFL6, PLCXD1, NRXN3, DUSP8, ETV5, GPM6A, LRIG3, EXOC2, DNAL1, CFAP210, MAF, SLC2A1, GPR88, MARVELD2, LSM14B, NPIPA9, SOX8, ZNF442, GALNT12, IKBIP, LRP4, WNT2B, PAX5, CLXN, HSP90B1, CIMIP5, ADAMTS9, NHLH1, ARHGEF10L, TBC1D3G, TMEM231, SP9, NPNT, SULT1C2, CLMN, GOLGA3, SYNGR1, SORCS3, PHYHIPL, IGSF3, DNM1, SEL1L3, SIGLEC16, RASL10B, TRAF3, NUDT15, PDZRN3, SCRT2, ADD3, GAS1, ABCA10, CT55, ERVMER34-1, TPD52, SERPINH1, CNTNAP4, ZNF521, SLC17A7, OR51E2, FAM156A, FBLN2, GBE1, MAP4K1, IER3, DEGS2, CACNA1S, TFAP2A, PCK2, SH2D3C, HMGCLL1, ATP1A1, NUMBL, LRRC3B, KLF10, GPR27, SOX13, EIF4E3, PCSK9, GALNT17, DPY19L1, SLC35D2, SELENOM, SIK1, SP5, NPIPA1, CCDC86, TYMS, PPP2R2C, IER2, EML2, MTHFD1L, RNF182, FLNA, EPDR1, GRM8, ID3, EMX2, ACKR3, ROBO3, KCTD10, TRIM52, APBB3, CIMIP1, KCNMB1, CFAP57, ENO2, AMER2, RASEF, KDM4C, NECAB1, OPCML, CXXC4, PGBD5, UBXN10, CNTN4, USP46, NKAIN4, FAM219A, DMRTC1B, FOXC1, DESI2, MSLN, HK2, MEST, MSRB3, PLCL2, THNSL1, ISG15, CD83, SMAD7, TTR, GLP1R, PRKAG2, SERPINI1, BSDC1, ANGPT1, SEMA3C, EVX2, PCSK2, PHF24, ROPN1L, ATP6V0E2, CPNE4, RIMS3, SNTB1, MSX1, KMT5C, C7orf78, NAPRT, TBC1D9, RAB3C, LTBP3, FZD2, CCDC80, TESMIN, WDR37, NPTX1, RHBDL3, KCNAB3, BHLHE22, LRP1B, IPO8, SNCB, SFSWAP, SLIT3, TPM1, SLC5A3, SLC7A6, ZNF385D, TFAP2B, ARRDC4, LHX2, NR1D2, HLF, MCAM, HEPH, AASDHPPT, NEK10, TMEM64, MLEC, CHRNA4, CAMK4, FAM167A, H2BC9, LIFR, CETN2, RFX4, DEPDC5, PIANP, FN1, NAT16, CDON, TRPV1, AXIN2, PPFIA3, FAM110A, DOCK4, PRKX, MMP2, TARS1, NXPH4, NOTUM, PRKG2, RSPH4A, KCNN1, C1QL4, TMEM255A, ATP1B3, DMRT3, NOTCH2, MDGA1, DMPK, ZNF30, LOXL4, MMRN1, NKX1-1, OLIG1, MLLT10, BTG1, BCL2, P2RX3, IGFBP5, SLC46A3, MEGF10, WASF3, CLUL1, TIMP1, PRKAR2B, ZNF540, MEOX1, UNC13B, LINGO2, SPINT2, HSPA1B, CXCL2, PCP4L1, MDK, MXI1, ASPHD1, PACSIN3, ADAMTS3, H1-2, C16orf89, ZNF474, ANKRD37, BTN2A2, JUNB, CNKSR2, NCAN, ISCU, GTF2H2C, FSTL1, CCDC33, HYDIN, NHSL2, CABP7, ARVCF, BAIAP2, ERICH2, ITGA8, COL18A1, BACE2, PLAGL1, TVP23A, RPN1, TMEFF2, GABRG2, CNTN1, THRB, ICMT, B4GALT1, GAS6, PAX3, TAGLN, SLITRK3, HSP90AA1, DNAJC12, SAT1, WASF2, CTH, FDPS, PTCHD4, THOC3, FOXJ1, PRCP, GRB10, VAMP2, EPHA3, WDR81, SPRY1, TIE1, GLB1, PID1, EPHA2, SMPD3, DLK1, CDHR1, CACNA1C, TUBB6, POU4F1, SLC9D1, RHOD, RGPD5, PHLDB2, CPNE2, UNCX, ADH5, SHQ1, COL4A5, WNT5A, PTGES, EPHB1, KRT8, GALNT10, GREB1, MMP14, SPIRE1, PNMA3, NAT8, U2AF1, NPM3, SERP2, POU6F1, FLRT3, PRR29, ATG9A, LAPTM4A, GRID2, CFAP65, WASHC2A, RAB31, DUSP14, RBM47, CORIN, DYNLL1, FAM163B, KLHL1, LPL, PPFIA4, PXMP4, CSRP2, NEDD4, CCBE1, SLC27A3, PPP1R3C, ZNF829, FAM216B, RHOH, SLC17A9, SULF2, SPRY4, TEKT1, CIBAR2, NPIPB5, TENT5B, PARP6, GSTA3, SLC15A3, ZBTB4, NFIA, WSB1, CCNO, RXYLT1, FGF10, PHACTR2, DDR2, CFAP99, LHFPL2, INSIG1, BMP4, RDH10, SPOCK3, VCP, HRC, GRIN3B, SMYD2, WWOX, DNAAF2, LZTS3, SOD3, TLN2, MTHFD2, STOX2, CDC42EP5, TBC1D10C, CABLES1, ELMO3, NR2F2, PDE9A, GMPR, PLCH2, SH3BGRL2, ATP2C2, CELSR1, ITGA9, ACLY, SHC2, PKD1, NHERF1, ALX1, MGAT4C, RSPH10B, ZNF785, PODXL, CAVIN1, ANXA6, BCO1, GNS, DENND4B, PIM1, B2M, PLXDC2, OLIG2, PDHB, KCNJ2, SPATS2L, PLCXD2, DNAH9, ALDH1L2, CHST2, BRINP1, AHNAK2, SLF1, EPB41L4B, CRISPLD2, EPAS1, ELFN2, MBP, TPPP3, AMIGO2, RASAL2, FOXF2, ABCC4, COL4A1, KLF3, CACNA1H, POU4F2, DENND3, JAG1, ANKRD36C, TIMM10B, AATF, RGS8, HYKK, CCKBR, ODC1, SERPING1, MANEA, PTPN14, SPIN1, LRRC37B, GLIS3, RAPGEFL1, PREX1, ADAM9, CLDN1, GAS2L1, SMAD6, DNAH7, CHSY1, PDK1, CHST10, PRKCA, PTGFRN, MIMS2, ATXN7L2, CYBRD1, ABCA4, KITLG, PACRG, GCSH, PRDM6, GHR, SEMA6B, NRN1, SNAI2, GABRA3, CCN1, ARHGAP23, ARHGAP18, LGI1, GABRB2, CYP26B1, FN3K, SGK1, GLI1, COA1, DUSP16, LOC102724560, DYNLRB2, PLXNA2, ELK3, MTARC2, CBFA2T2, DENND1B, VLDLR, IGF1R, VAMP3, ST7, ARF4, VOPP1, BTBD8, COL23A1, WDR38, ITGA6, OTX1, PLCG2, AIF1, PAPLN, TRIM68, RTL1, IRX2, MCF2, LRRC17, BIN1, PAIP2B, RAB3A, EVC2, PPP1CB, MYD88, GRM2, SMOC1, AP1G2, ABLIM3, LYPD1, DNMT3B, SYT7, DUSP19, TCEA3, HLA-B, EDNRB, GYG1, BMP7, SNX24, PCMTD1, NID2, DEF6, GGT7, VSTM2A, EIF2AK3, CHST9, BHLHE23, VEPH1, ATOH8, NR2F1, TRABD2B, DMD, CADPS2, ST18, TIMP2, IFITM10, ITGA1, SGPP2, GNAT3, PMEL, TRIM8, ASPNAT, FOXO6, FAIM2, PREX2, ASPG, SEC14L2, RPRML, LRRC46, CREB3L1, C11orf91, EPO, PDGFD, PTPN21, CTXND1, STX1B, PFKP, S1PR3, CNR1, MMP15, TMEM109, SHISA6, LAYN, IL5RA, COL9A3, DRC2, SIAH2, CTNND2, SCIN, ME3, FOXO1, PPP1R35, CAPSL, AHNAK, NUAK2, SMARCA2, ESM1, VASN, ACSS1, PTGER4, CD9, DISP3, SPINK5, GRHL2, ABCC8, ACTR3, HLA-DPA1, CYFIP1, GDPD5, NEFM, CTSC, NPR2, MYSM1, RUVBL1, LAMA2, RTP5, DRC9, MICA, SLX9, GOLGA4, MOB3B, SLC38A10, CFAP45, ETV1, JAM2, AK7, RASL11B, KLHDC8A, NRG1, MAB21L4, CHMP2B, PEA15, GLRA2, WNT7B, ZNF608, SIN3B, SH3BP4, ERFE, ABCA7, LIX1, COL6A2, FKBP9, FAM81B, BRSK1, CNTNAP3C, TRIM9, KCNG1, CAMK1D, GADD45G, ODAD1, JPH3, GNG12, HS6ST3, TH, LMAN1, COL8A2, DTNA, FGFR2, RAB34, TMT1A, PCSK6, HS3ST1, CASKIN1, GDF7, RBP1, SNCG, NRBP2, SLC16A10, DNAJB2, RNF114, UNC5C, FREM1, GAS2L2, SLC25A13, PRIMA1, PITPNM3, GALNT9, WFIKKN1, LGMN, PIP5K1B, C11orf97, NUAK1, EBF1, POU3F3, PCDH18, SH3D19, CCND1, SCN3B, PAX8, ETFBKMT, BAALC, HNRNPUL2, ADM2, VIM, ADRA1A, LIMCH1, PTGFR, LOX, ST6GALNAC3, SLITRK4, SLC12A7, CHL1, FAM43A, HAS2, TNIP1, LYSMD1, POR, TSPYL1, KDM6B, GPC3, PRSS8, GOLGA8B, VWA3A, LIN7A, GPC6, ETV4, SIX2, EPHB2, TRIB2, PTH2, RAB38, DOK6, SYNPR, MADCAM1, RPS6KL1, ZDHHC11B, KIF21A, VWA3B, CDH13, SEZ6L, STOML3, ARHGEF16, PDK4, FILIP1, STK17A, CALM1, KAT2B, KCNK1, LINGO3, NMU, APOBEC4, DNAH11, SYTL5, NEFL, TRIP11, GNG11, HERC3, RARA, FANK1, CUL9, GXYLT2, CHST15, OLFM1, GYG2, CLIC6, TRIM13, PGR, SPAG17, HSPH1, MAP7, ACOT1, NFATC2, LGI4, ZMYND10, HES1, MB, ITGB5, LRRIQ1, ZIC5, TLX3, PLA2G4C, B3GALNT1, CYFIP2, FBLN1, TLE1, PLEKHG1, FLNB, ANKRD12, SCMH1, BRIX1, NEUROG1, PLOD1, ITPRIP, WNT3A, DIPK2A, CRB1, PGM1, EFR3B, DGKK, PRKCG, FGF13, KLK14, MAP3K14, LGR4, PHOX2A, MICB, ERLIN2, DHRS3, SLC6A1, ADM, FOXO3, KLF6, FBXO36, SHROOM2, STMN4, CNTNAP5, CYGB, SNTN, PLP1, GFY, NKTR, POFUT4, ARHGAP45, CX3CL1, MYH9, EPOP, NDUFB1, RGS4, CAMTA2, IGFBP7, ZCCHC2, LSR, PPP1R42, FOXN2, TRIM67, FZD6, CHRNA9, HIVEP2, PDZRN4, CFAP90, CHDH, LAMA1, CFAP43, CHRDL1, DAW1, PHLDA1, SPARC, COL4A2, MCIDAS, GNAL, ARHGAP24, UPB1, RBMS1, CREB5, TENM4, MDFIC, PDGFRB, COL11A1, CFAP77, GPR139, TMEM176A, STARD9, JAG2, CTBS, COL27A1, NRP1, SLC5A7, CRX, MYOF, RHOB, PTN, SLC13A4, EFHC2, CBLN1, ZNF711, RAB11FIP4, EYA2, PPFIA2
Column: mmc3.xlsx-D14_05Gy_14d-gene_id

Genes (1452): ETV1, KCTD12, CAMK4, ITGA6, GALNT9, TVP23A, RUVBL1, CFAP52, TMEM255A, TMEM123, VASN, HHIPL1, CREB3L1, WSB1, MDK, HOATZ, RAB34, FAM219A, RSPH4A, PDHB, CCDC170, POU6F2, CORIN, HMGA2, PREX1, PLAGL1, SLC6A15, ETFBKMT, GPC6, BHLHE23, RIMKLA, SPEF1, ERFE, NKAIN4, CCBE1, CNR1, WNT7B, RPRML, KIRREL1, THNSL1, KAT2B, COL8A2, ACKR3, RHOH, TUBG2, NPIPB8, DEPDC5, ARHGAP18, NEK10, CFAP90, TSPAN7, PARM1, ST7, NRBP2, SEMA3A, MTARC2, ANGPT1, GAS6, FURIN, FSTL1, POMT2, SOSTDC1, CNTNAP3C, DIRAS2, PDPN, ZNF185, WASF2, NPHP1, CHRNA9, DIPK2A, PCMTD1, IL1R1, NHSL2, ADAMTS9, FOXO6, CXXC4, CAMTA2, ADM, NTRK2, CDH6, INSM2, C16orf89, MEST, BRINP1, IRAK1, PBXIP1, MXI1, CD164, ZMAT3, HNRNPUL2, GNG12, HS3ST6, CXCL2, ALK, ETV5, JAG1, MSRB3, JUN, PLEKHG4, CTNNA2, LSAMP, PCSK6, POU2F2, DDX20, RGS4, DYNLT5, PRCP, LRRTM3, IRX6, PIANP, CLUL1, RUSC1, RILPL2, DGKK, SIK1, HRC, CDH8, MIPEP, GOLGA8B, ITGB8, TXNIP, ADH5, GYPC, CABP7, EVI5L, PLEKHH1, LYPD6, COL26A1, HS3ST1, POU3F3, PID1, HES1, WFIKKN1, FLRT3, CACNA1H, FGFR2, MEOX1, MYOF, PARP6, FREM2, PDGFD, ERICH2, MARVELD2, DUSP8, GALNT12, ZDHHC11B, TMEM163, ANKRD36C, FGF17, SRGAP2, CNKSR2, YAP1, OLIG2, C11orf91, GADD45G, CASZ1, DSTN, SPAG6, SALL2, CHMP2B, TIE1, NEDD4, WDR81, NTM, HELZ2, PTPRG, ATP1A1, CHSY1, ITGA9, VEPH1, NR1D2, CHD3, KDM6B, RDH10, PLCXD1, AK4, COL5A2, LHX2, HERC6, DISP3, PAX3, OR51E2, RASAL2, ARMC3, SFSWAP, UBXN10, AMIGO2, CFAP210, NUDT19, SNTN, IGFBP5, WDR38, GGT7, PIERCE1, H2BC9, MLF1, ABRACL, PCDHGB4, ARHGAP21, SLIT1, AKAP14, MMRN1, CCDC33, CFAP57, SETMAR, GRIN3B, SLC7A8, CALY, ENTREP2, FDPS, UTP15, DUSP19, LAPTM4A, RAB31, CABCOCO1, LAMP5, PRKCG, SMOC1, LPCAT4, LGMN, RTP5, ROBO3, LINGO3, LRRC17, TPST1, WWOX, EBF1, CHST15, PKNOX2, SLC1A2, CYBRD1, MOB3B, STAMBPL1, KITLG, PDK4, PTH2, NOTUM, FZD6, ENO2, FAM131C, LAMA2, GNS, PPIL6, PSAT1, ACTR3, CARMIL2, SYNPR, KLF3, PIPOX, PTGES, ALDH9A1, NEUROD1, ZNF703, RHOD, PLCXD2, SLC2A1, CDH4, STMN4, ZIC2, DHFR, MMP14, PRDM16, CAMK2N1, MEIS3, PPFIA3, MCAM, HLA-E, RASGRF1, UNC5C, ANKRD12, IRS4, SIX2, S1PR3, VEGFB, MADCAM1, CROCC2, HSP90B1, LAMA1, FAM181B, SPINT2, PTH2R, SLC8A3, MTHFD1L, NEFL, DNAI3, COBLL1, DYNLL1, GOLGA3, TPCN2, B3GNT2, TBC1D9, PLXNC1, DUSP6, DOC2A, SIRT4, FOXN2, FZD2, CD59, UNCX, TUNAR, DRC1, DAW1, RFX4, MDGA1, JUNB, PNMA3, SP9, COL4A5, NPIPB5, ARF4, CFAP65, TNFRSF1B, EFR3B, SH3D19, GNAT3, PGM1, KLK14, TMEM59L, SLITRK3, SOCS2, LRATD2, CNTNAP5, TFAP2B, GJA1, DNAH7, HS3ST4, RHPN2, VAMP2, SIAE, TMEM126B, TRIM68, LZTS3, SH3BGRL2, SRL, CADPS2, RARA, GABRA3, RGPD5, PTPRH, TRIM67, TENM4, TCEAL5, SAMD5, PLEKHG1, NFIA, TNXB, SULF2, DRC12, SUV39H2, TYMS, NFATC1, SNX24, SEZ6L, HSPA8, HTR2C, GRIA1, NRN1, GLIS3, PDZRN3, DLG4, P2RX3, CLIP4, MAPK13, KRT8, FUT4, DNM1, CMYA5, SORCS3, TULP1, HYAL2, DOCK4, NR2F2, GYG2, MAP1LC3A, PTPRN, SLC7A6, TNFRSF11B, ACLY, FAM110A, MMP2, TCEAL2, SERINC5, IGF1R, ARHGAP23, PPP1R1A, CX3CL1, EPHA5, CD9, DNAH9, SLC45A4, EPCIP, SPIN1, DNAJC12, EPB41L4B, COL9A2, CDK1, KCNMB1, MLLT10, ANKRD66, TPM1, RGMA, GPR88, ST18, ABLIM3, LIFR, COL2A1, CCDC80, PTN, RTL1, APOBEC4, ACAP3, YPEL3, ITGA1, SSC4D, LAYN, NRP1, RPN1, TIMP1, TMEM151A, KMT5C, CIBAR2, CT55, ZNF442, CFAP43, IKBKE, ADM2, LRP4, SLIT2, ZNF785, NPIPA1, EPHA2, CTXND1, RPS6KL1, ZNF433, MSX2, HSPA1B, PEX11A, PKD1, KLHL35, FN1, ZCCHC7, GRAMD2A, SH2D3C, MDFIC, GLRA2, PITPNM3, RNF114, TACR1, FOXF2, SOX13, TNIP1, GAS2L1, FGF18, MB, TAGLN, SLC32A1, SLC38A10, TMEM150C, NUDT15, SPON1, COL9A1, EN1, GNB3, DECR1, ARHGEF10L, LOC102723475, SLC16A10, NECAB1, SLC46A3, HEPH, MTHFD2, APLP2, WLS, EIF4E3, ETNK2, MCIDAS, TPBG, SPRED2, SYN1, PCSK2, IRX5, LINGO2, VLDLR, NMU, SDC2, ACSS1, WASHC2A, ROPN1B, COA1, CPLX1, NID2, SLC17A7, GP5, FLNC, WDR1, CASKIN1, AHNAK2, CALB1, NPR2, MAP7, WNT8B, CYGB, ICMT, EDNRB, APBB3, CADM1, LRRIQ1, ZIC5, SPRY4, MYORG, HK2, MAL, SLC17A9, PDLIM5, DNASE1, SCRT2, SHISAL1, FANK1, PRIMA1, BSDC1, NHLH1, CNN2, WNT7A, LRIG3, RBMS1, PPP2R2C, ERG28, EN2, RGS8, CHST2, SCN3B, ITGA8, EFHC2, TARS1, BTBD8, TMSB15A, WNT2B, MICU3, TMEM176A, NXPH4, TRMT1, PC, P4HA1, NDRG4, TRPV1, FBLN2, COL11A1, CHDH, EHD2, IGFBP6, KCTD16, TEKT1, GPR139, ALX1, PRODH, ABCA7, ZRSR2, CCKBR, SLC7A14, DHCR7, DYNLRB2, GAS1, GOLT1A, CDC20B, DDR2, TSTD1, LMX1A, MGAT4C, NKX1-1, CETN2, CYB561D1, RASL10B, TAFA4, TMEM132C, CIMAP3, CBFA2T2, PDE1A, NDUFB1, DHRS3, GAREM2, FNBP1, DMRTC1B, PRDM12, OSBPL7, LPL, CIMIP2B, PALM3, EXOC2, CNTNAP4, VWA3B, PLEKHF2, LIN7B, GLI1, HAS2, INSIG1, EML2, GRIN2D, INSYN2B, H1-2, DRC2, RAB3C, CYFIP2, SCNN1D, COL9A3, CBARP, SPATS2L, ADAMTS3, DENND3, NPM3, SLC6A1, PDK1, FAIM2, DMD, PAPLN, FRAS1, CFLAR, WDR4, ZNF217, FLRT2, TAC1, PPP2R5B, SERPINH1, BAMBI, RAB11FIP1, RGMB, TESMIN, IPO8, CCT5, SV2C, SIAH2, MYO1B, BIN1, EPDR1, VAMP3, LAMC1, TBC1D3G, PRKAR2B, ENO4, CDH20, TRIP11, FAM193B, HS6ST3, ZNF521, ZNF30, SPOCK3, PTGFR, PXMP4, IL4R, PRKG2, MYSM1, KCND2, CHL1, DTNA, RTL6, KLF6, CRB1, IER2, TRIM8, MAP3K19, NELL2, SLC9D1, EDNRA, HMGCLL1, FN3K, LIN7A, OLIG1, ERVMER34-1, CDON, ZCCHC2, AHNAK, HMGN5, CLXN, HERC3, PTGER3, RRM2, PMEL, SAMD11, CFAP99, DEF6, SCMH1, CCDC86, FGF10, PMAIP1, SHQ1, CTNND2, RND3, GSTP1, MLEC, B3GNT9, VGF, NAT16, FBLN1, HABP4, PFKP, H3C2, SPINK5, PIP5K1B, EBF2, ASIC1, CFAP141, WNT4, ABCC8, SKIL, NEUROG1, VCP, SMARCA2, ZBED8, PTX3, PIR, CHRNA4, ADAMTSL1, CD83, TRIM13, MYD88, MARCHF4, RSPH1, H1-0, RAPGEFL1, PROX1, PDLIM3, KCNAB3, IRX2, GDF5, PRKX, GXYLT2, RAB11FIP4, DNAL1, PTPRC, COL4A1, CPNE4, LAMB1, GYG1, SH3BP4, PTPN14, KCNN1, PTPRS, PPP1R3C, BCO1, DEGS2, COL6A2, IGFBP7, KLHL4, SLC5A3, CD36, PAX8, EPS8, RAI2, BTN2A2, CA12, SMAD6, XKR7, LTBP3, LMX1B, KHK, GRIK3, WDR37, CYP26B1, ADI1, COBL, HYLS1, TMEM109, TBC1D10C, STARD9, DTX4, SCG5, KIF26B, ACAT2, CLYBL, WNT3A, SYP, FLNB, RASL11B, DRC9, TMEM164, EPHA8, NEFM, BMP7, PPP1R35, DNAJB2, FOXJ1, TNC, DACH2, RSPH10B, VCL, ATP2B1, NKTR, FBXO9, DNAJC15, NAPB, TMEM231, KLRD1, DNMT3B, SLC25A13, RHCE, PPFIA2, EFNB3, ARFGEF2, SULF1, SYNGR3, ISG15, SPRY1, LMO1, GRM8, DENND4B, CYYR1, HSP90AA1, PLCXD3, GRAMD1B, SELENOM, WASF3, PPP1CB, NPTX2, RBM47, PSMD1, ELMO3, CIMIP5, TLCD3B, TPD52L1, CFAP77, ZNF540, CRYBG3, FGF19, SLC5A7, SOD3, ABCG1, EPOP, GAS2L3, ATP1A2, COL27A1, GUCY2D, SEMA4D, LRRC46, BOC, LGR4, PEA15, SERPINI1, PGBD5, TBL1X, SRMS, ASPG, EMX2, UNC119B, ARHGEF16, HYDIN, SLC35D2, FAM81B, EFHB, LSR, PTPN21, TMEM132D, GRHL2, CDH13, ZNF608, PHACTR3, GRID2, ZNF829, STXBP6, CNTN3, BAALC, ASPHD1, BCL2L10, NYNRIN, NYAP1, GATAD1, RFX3, SMPD3, NDRG1, ABCC4, TMEM132B, ZMYND10, TBC1D4, FBXO36, CNTN2, SPIRE1, CRABP1, PLP1, NEDD1, GLB1, MTFMT, PREX2, IER3, CSRP2, THRB, SCD, HLA-DPA1, LRRN2, KCNK1, CACNA1C, GTF2H2C, EPHB2, POR, EPHB1, PPP1R12C, TSPYL1, NUMBL, CAPSL, IFITM10, TMEM45A, VSTM2B, MIMS2, RNF182, ACACA, PLOD1, ILDR2, SRGAP2B, PCDH7, CNNM1, GOLGA4, VGLL3, PTGFRN, FOXO3, TRIM9, ROPN1L, AIF1, ELFN2, GDPD5, NUP43, U2AF1, PLA2G4C, TLN2, TNNT1, SPA17, KAT14, ADCY9, GREB1, TMEM47, SLC35F1, BACE2, HSPH1, NRXN3, ZNF474, DIO3, SLC15A3, ADCY2, POU4F1, RASEF, RGPD6, DUSP14, KCNK10, RXYLT1, PRSS8, LMAN1, CRISPLD2, TTR, DMRT3, MAOB, NKD1, AASDHPPT, TIMM10B, BRSK1, CA2, JAM2, BAIAP2, B4GALT1, FAM163A, KCNG1, CELSR1, SYN3, PRDX3, EPHA3, ISOC1, VIM, LIX1, TUBB6, HIVEP2, ARVCF, PGCKA1, COL4A2, SAT1, RAB38, DLG2, ODC1, SRGAP2C, CDHR1, ATAD2, STX1B, AMOT, DENND1B, PRKN, CLMN, NOTCH2, COL4A6, CTH, ATP2C2, TMEM100, PDE1B, KLHL14, CPNE2, TENT5B, PAX5, MID1, PCK2, PRKCA, PHLDB2, ASPNAT, PODXL, HYKK, LGI4, SLC45A3, CACNA1A, ALPK3, CRAT, TRAF3, CAMK1D, PRNP, KCNJ12, NR4A3, PTER, PDGFRB, CALM1, EYA4, ABHD2, ELK3, LOXL4, OCLN, ARHGAP24, C1QL2, SNTB1, COG3, TRMT9B, FAM156A, GLP1R, DESI2, B3GALNT1, CCND1, MANEA, AMER2, CACNA1S, RAB3A, LIMCH1, PIM1, NRIP1, CRAMP1, ACOT1, FILIP1, SEC14L2, TFCP2L1, RNF152, TCP1, B2M, UROC1, OTX2, H2BC5, CFAP144, KLF10, CITED1, OTX1, PACSIN3, ALX4, AQP6, MICB, PDZRN4, CFAP45, RHBDL3, ATP1B3, FABP7, WNT5A, MMP15, MAB21L4, ZNF503, PGR, NMRAL1, CFAP47, ADRA1A, SLC27A3, SHC2, TRIB2, SP5, HSPB8, CDC42EP5, LYSMD1, PRKAG2, OSBPL3, STOX2, EPO, E2F7, CCN1, TM4SF1, GFY, CDH22, SYT7, NR4A2, COTL1, FADD, DNAJC22, PPP1R42, ABCA10, ATOH8, FREM1, SLC25A20, SYTL5, SLC8A2, COX7B, TMEM125, TRIM52, STAT2, SYNGR1, NUAK1, GABRG2, GAS2L2, SEL1L3, BCL2, ETV4, HLF, RGPD1, FAM43A, CDH2, GDF7, COL23A1, DOK6, LRP1B, PDE9A, ITPRIP, SORCS2, LRRC71, NFATC2, TNNI1, NPTX1, PCYOX1, SERP2, SULT4A1, CYFIP1, OPN3, POFUT4, PHLDA1, GMPR, PCSK9, SLC13A4, FLNA, BTG1, LYPD1, ANKRD37, TRPM3, STK32B, EFCAB12, ISL1, BICDL1, TRIL, SLC2A3, MCF2, SOX8, GBE1, GABRB2, PDGFRA, TIMP2, USP46, JPH3, ATP6V0E2, PHF24, FOXO1, DRC11, SLC3A2, ARHGAP45, GNG11, PRR29, AK7, PGM5, DNAH11, LGI1, SCRN2, DNAAF3, LHFPL2, GOLGA5, PCDH18, GNAL, RGS19, FBXO41, NAPRT, PLCL2, APP, FBN1, MEGF10, TGFBI, ATP4A, TMT1A, SGPP2, CHST9, MOCOS, TOM1L1, SULT1C2, STOML3, SEMA6B, SMAD7, GRM2, RBP1, PKDCC, SSTR1, FAM163B, NEDD9, DUSP16, TRABD2B, BMP4, VANGL1, FAM216B, CREB5, KIF21A, CDKN1C, NR2F1, GPC3, CLDN1, SLC6A8, SIN3B, CTBS, SNAI2, PCP4L1, ZMYM5, VWA3A, SLF1, MCFD2, CTSC, LRRC3B, CABYR, EIF2AK3, CERCAM, GAS7, BIRC7, PHYHIPL, ZNF711, ANXA6, CHST10, GOLGA8A, SHROOM2, TANC1, CPEB1, FOXQ1, PACRG, SPARCL1, ATG9A, EFNB2, CAVIN1, MSX1, SCARB2, IL17RD, OPCML, ALDH1L2, CDK6, LOX, SNCB, KCNJ9, CIMIP1, KCNQ3, CDH23, FAM167A, POU6F1, SPARC, MBP, TUBA4A, MYLIP, ADAMTSL5, AATF, TCEA3, LMO3, SLC12A7, TPD52, SIGLEC16, LEF1, CCNO, GPM6A, NDUFAF4, GALNT10, CFAP20DC, PHACTR2, SGSM2, CACNG8, FOXC1, PRMT8, CDC25B, PLCG2, PCDH8, TFAP2A, KCTD10, SPAG17, SLC20A1, ADAMTS12, KLHDC8A, CBLN1, PLTP, UGDH, EPAS1, NUAK2, LRRC53, IGSF3, KIF19, KCNJ2, CMPK2, GALNT17, CALU, TTBK1, RNF208, GCSH, CNTN4, FKBP9, MYH9, COL18A1, TLE1, ERLIN2, MICA, CPXM1, RASGEF1B, NIPAL2, CRX, SMYD2, SLIT3, MAP3K14, TMCC2, RNF113A, DLK1, RRP15, SPRY2, ASIC4, ABCA4, PRICKLE2, NPNT, TMEM64, DMPK, PRDM6, EYA2, HLA-B, FGF8, C11orf97, SNAP25, AXIN2, KCNJ16, POU4F2, CHPF, GPR27, PHOX2B, CHRDL1, BRIX1, PI15, KCNH8, CLIC6, NRP2, DYDC2, PAIP2B, GRB10, SLX9, ID3, LYNX1-SLURP2, ST6GALNAC3, TH, STK17A, SERPING1, KBTBD7, BNIP3, CANX, NTRK3, PLCH2, SIAH3, PLXNA2, PTGER4, SPIRE2, H2AC8, MRC2, CUEDC1, VSTM2A, PANX2, PCP4, SEMA3C, CES1, BCAM, EPB41L4A, PTCHD4, KCNIP4, VOPP1, CNTN1, VCAM1, PIF1, UPB1, VAT1L, TBC1D3L, ESM1, LSM14B, THOC3, FAM185A, ME3, C1QL4, CLCN5, ATXN7L2, DPY19L1, KDM4C, CUL9, ASTN1, ADD3, CKAP2, FOXP2, OLFM1, LRRC23, WSCD2, PHOX2A, SHISA6, DNAAF2, AP1G2, NCAN, PLA2G3, ISCU, EVX2, MSLN, IL6R, GPX3, MAP4K1, FGF13, NRG1, ZNF385D, RIMS3, CCN2, NAT8, TLX3, ADAM9, COL24A1, MAF, ARRDC4, CLSTN2, TMEFF2, SGK1, SCIN, LRRC37B, DGKI, PLXDC2, ZBTB4, RHOB, PLXNB2, ITGB5, GHR, DDX39B, JAG2, ODAD1, RRBP1, ZNF584, IKBIP, CDS1, SLITRK4, NHERF1, TPPP3, IGSF9B, GALNT5, PPFIA4, COLEC12, GSTA3, UNC13B, B3GALNT2, XXYLT1, SNCG, NKAIN3, IL5RA, DQX1, KLHL1, BHLHE22, EGFL6, EVC2, CKB, CABLES1
Column: mmc3.xlsx-D14_05Gy_14d-gene_name

Genes (881): RETSAT, UBL5, CUL9, B2M, GHDC, TNFRSF10C, UBE2B, NLRP8, RWDD1, SNED1, NPY5R, HIP1R, SLC39A2, PIDD1, RPS3, LRRTM2, STC2, COLEC12, PRRG1, GSKIP, EXOC5, FSIP2, SEC16A, SLC25A33, TP53INP1, SELENOT, NHP2, RNASET2, RGS20, GSDMB, NEMF, LSM7, FNDC5, RPS27L, AEN, RPL17, RPL10A, BTG1, CCDC74B, IER5, PACSIN3, PLK2, CD58, ATP5MC2, ASL, RAB8B, DCBLD2, BRMS1L, ZBTB16, SAMD4A, WNT5A, SLC16A4, MAVS, RASGRF1, LHB, RPL27, MRPL14, S1PR3, MROH1, CCDC90B, MYO6, FAT1, MRPL33, SDC1, LGALS3, LEP, PDE3A, ENY2, FBXO6, PRAG1, CDK10, KLF16, CENPL, SPTSSA, EAPP, ATP5PB, NDUFB5, TRIM39, NUDT15, PARD6G, RPL13A, CKS2, SLC68A1, SAMTOR, NSA2, C1QTNF9B, CXCR4, BACE1, RALGAPB, TRIP6, USH1G, CSF1, ST18, TAF1B, DCP1B, ELFN2, FGF2, TMEM131, PRDM12, SLC22A12, GRHL3, EEF2K, PTGFRN, PABPN1, BTF3, HSPA1B, STARD3NL, NDUFS5, CWC15, TRIM4, MAS1, RPS27A, UBB, GEMIN2, CORO1A, RIDA, SMIM11, ARHGAP4, FDXR, COX4I1, ARMS2, PHKA2, RNFT2, C6, NARF, SNRPD2, LTAP1, RPL21, CCDC148, ENDOV, IKZF5, SBNO2, RPS26, AP3S1, NFIB, EIF4A2, CYP4F2, SLC12A8, ORC1, STARD4, ELFN1, GYPC, KLC4, PRKAB2, MS4A6A, RTKN2, DYNLL1, CCHCR1, STXBP2, AICDA, TVP23B, CRPPA, RPS7, CDKN1A, PFDN5, OSBPL10, BMP7, FRZB, CAMK1G, EEPD1, DNAJC2, PHLDB3, DLK1, MRPL51, OLAH, PARP3, APAF1, BBC3, BMP2, FABP7, BBS10, GNG12, H3C10, H3C8, IKBIP, FEN1, SBF2, HPCA, FANCG, NME1, TMSB4X, BTG3, CD2AP, FCSK, RPL11, TAP1, DUSP14, RPS21, RGS12, LEF1, RPS6, RBM3, QRICH2, COL9A1, HLA-C, GALNT2, RNF215, NEURL1B, TFAM, NTPCR, SESN3, ISL2, RPL30, RAD51C, THRB, PGAM5, SLC13A5, RCN2, HNRNPCL1, RPP25L, SPATA20, DYTN, CNOT6, TXNDC9, SINHCAF, SOX21, ACER2, CLDN18, DSCAM, PHPT1, PCNP, PACS1, CAPZA2, ROMO1, MAT2B, CDON, UGT2B4, C17orf114, TC2N, MCM4, TNFRSF10D, TSPAN6, RPS27, FAS, NPW, GOLGA8B, ATE1, PTPDC1, WIPI1, APOBEC3C, DTWD1, XPC, TMEM183A, SERTAD2, RAB5IF, RFX7, STAC3, ABLIM3, INPP5D, ADCY10, CUEDC1, KCNJ3, PJVK, WDR27, PLK3, IGFBP4, PEX26, CEP120, CDIP1, UBASH3B, SAXO5, RPS13, NDUFA1, DHRS3, UNG, TMEM258, COPS2, RBAK-RBAKDN, IFI27L2, ANKLE1, AHCTF1, XPO5, SESN1, TRPM3, PMP22, RPL19, SAMD9L, RBIS, HINT1, GABRG3, PDGFC, SYN2, SAC3D1, WBP2NL, CCL25, ITGB1, RFX3, HSPB1, PHF6, RPL37A, UQCRB, NEUROG2, PJA1, RASGEF1B, UNC5CL, VHL, FAM234B, RPS25, NFYA, RPS16, QRFP, SLC30A1, CNTROB, RPS8, KCTD1, TWF1, DNASE2, RAP2B, NAP1L1, TMEM14A, SLBP, RPL38, TRIM47, TPT1, RAP1GAP, ZNF385A, EIF3M, SELENOM, ROBO3, TBC1D8, RPL7, TRAF4, RPP25, TCEAL7, SERPINE1, ZBTB22, CYSRT1, FOXO6, CTNNB1, MTCL1, TRIM22, PKN2, SLC35F6, RPL32, SSR4, CDT1, TCEAL1, PCNX1, ESYT3, RPL31, GUCD1, B4GALNT1, C9orf152, MORC4, NXT2, KITLG, SLX9, CD8B2, RPS12, KIFC3, COPS5, GASK1B, RPLP1, TRAPPC13, SULT1A1, FGB, GRP, KCNIP2, CRYGS, SERTAD1, TRIM32, ORMDL3, AK3, POLR2L, RERG, MKNK1, MOK, COX7A2L, MPG, ATPAF2, RPL35, PRSS16, RPL5, RPS24, PMAIP1, SDR9C7, CEP85L, PARP2, NACC2, ZNF512B, UPF3A, ZNF454, SUB1, EI24, RHBDL2, ARL4A, RSL24D1, HBA2, TRIAP1, ABCA13, ELANE, GPM6B, PHKA1, LRATD2, POU3F1, ACADM, ZNF713, ENO4, RPL34, ACTR3B, NDFIP2, UQCRH, NSL1, PELI1, VBP1, RPL18, AMER3, NHERF1, E2F1, NOTCH1, TEX9, MBTPS2, FAM227B, DDB2, RAD54L, PANK1, FSCN2, CACHD1, MCM10, GDF15, RPL27A, OR5K1, RPS15A, TMEM179B, IARS1, BTBD10, CCDC170, PPEF1, SH2B1, F3, SNX14, ARHGEF40, CNIH4, PPIB, DHX58, HIGD1A, GOLGA3, TOR4A, IDI1, ANTKMT, TMA7, UNC13C, TIGAR, UGT3A2, MAGEA4, ASCC3, NDUFB3, EDA2R, VAT1L, KIF13A, RPL23, PRDM1, RBM12B, GOLGB1, ARHGAP42, CYFIP2, NRAS, FSAF1, RPS19, NTRK2, TMC5, CCNG1, RPL14, MSH5, ATP5IF1, GCNT2, BLOC1S2, MRPL49, DNAJB4, RPRD1A, LRRC56, ZNF793, HEYL, CAMLG, SHQ1, ZC2HC1C, DPP7, LRRC7, PAQR4, SDK2, PLCXD3, FGA, CYP4A22, LRFN5, RPS14, ZBTB25, LGI4, KAT2B, TYMS, POMT2, DRP2, ADGRL2, ALG11, KPNA1, C1orf159, OXR1, MDM4, CATSPER4, ALAD, TIMP1, BSX, CYP4V2, H2BC6, SSTR2, EEF1A1, AXL, C21orf91, ATP6V1G1, PHLDA3, MRPL39, CLSPN, GADD45A, COQ8A, CD70, PARN, LOC122513141, VN1R1, CCDC126, CAGE1, RPS23, EIF4A1, TBX6, CSNK1A1, AGTRAP, CDCA7L, NRARP, JAG1, MRE11, RPL29, PSD, PLCL2, SP140L, ZNF554, RPL24, H1-4, DAXX, RPS9, RGL1, SOWAHA, METTL8, SPCS3, EPPK1, FRMD5, ZNF654, CEMIP2, ADCYAP1R1, CCNB1IP1, SEC61G, KRCC1, YBX3, CCDC110, FBXO24, IGLL1, HORMAD2, TMEM106B, CABYR, COX7A2, PGPEP1, BCL3, BOK, PGF, CXCL12, LCN9, RDH13, NTN1, ATP6V1D, EEF1B2, MYLK4, TP53I3, BTF3L4, CBS, RSPO2, SCN3B, NUTM2E, RPL36, SP110, CMBL, B3GALNT2, RMI2, PTRHD1, EVX2, DNAJB1, MAP3K10, COL8A2, H2BC5, BMF, POLH, GRIA3, SPRTN, COX6B1, MRPL13, WFDC1, ARID3B, SAMHD1, TMEM68, COMMD10, ZNF367, TANC1, LAMC2, UBE2Q2, RPL41, EIF3I, NT5DC3, PCNA, COXFA4, ARFGEF1, ABTB2, SCAI, MRPL45, SGMS1, CFAP96, PERP, RAMAC, NOPCHAP1, CFAP144, USP2, PAIP2, CYP51A1, TNFSF9, TRUB1, LPXN, HOXC13, EHHADH, PCDH11Y, SCRIB, SELENOK, SNRPG, CROT, TXN, TRABD, ESPN, CHAF1B, ZNF561, H2AC6, RNF112, GMEB1, EDEM3, TMTC3, ST14, SIX2, MOB1B, HLA-B, FBXO22, MCM6, NOP10, WDR43, F11R, PEX2, TUBG1, BAX, RBM38, CDKN1C, PSPH, EIF3K, GATA2, PDZRN4, PYY, TMEM268, TOMM20, PHB1, ZNF287, TEAD4, HNRNPC, COL4A1, RPS20, AHCY, UCK2, SLC25A19, H2BC8, FOSL1, UNC5B, SESN2, C4A, FAU, MIMS2, PSTPIP2, SLC75A1, RRM2B, ZBTB21, SRP9, RAB34, VIPR1, RPL12, UBE2N, LYPLA1, C3orf49, SKAP2, SPATA18, INKA2, SNRK, PDXK, TAF10, ANKRA2, SNRPE, ACKR2, METRNL, RPL35A, GNG4, NDUFAF8, GOLGA8A, EID3, CCDC57, CDKN2B, TRIM49B, NDUFA2, FBXL2, ISCA2, BBX, PLEKHF2, ISCU, NGFR, RPL37, PAK5, GPX1, ZNF268, RNF19B, CCZ1, CEP68, ATP6V0B, VPS16, SASH3, NUP133, TMEM14C, TEKT2, SLC9A1, COA6, IQCC, PSMB1, LMBR1, HSD17B7, MINDY2, PLXNB2, PTPN14, DCPH1, STXBP6, TMT1A, NAV3, EIF3E, FNDC3A, BCL2L1, RNF157, DRAM1, RPL39, RPS15, UAP1L1, RPL8, CPEB1, ACTA2, COA4, SMCO4, ARRDC3, E2F7, OSTC, ZC3H12C, TRPC4, KCNQ4, FBP1, STAT3, RPS5, MAGED4, TMEM126B, RPS6KL1, SCMH1, ZNF587, PRKX, COX6C, VCX3A, RPL6, RBX1, GJB1, CETN3, STX2, TNFRSF10B, NPM1, LRRC42, TAFA4, PPM1D, BCAS3, EPHA2, MDM2, CDCA7, CYBC1, SEM1, ARMCX2, TENM3, P3H3, NUP37, RIPOR2, BTG2, RFK, RPLP0, NEURL1, WDR76, OLFM2, HSPA4L, LMO2, RPS11, ANKRD13A, NDUFB6, PCDH20, CYP2C8, HSPA1A, MRPL47, CCN2, RGS2, KCTD7, RPS29, ZNF397, B3GNT5, RPL9, ADGRA1, AHRR, DCUN1D2, NDUFS4, PRDX6, PLCXD1, TSKS, BZW1, SRP14, SMIM10L2A, FST, KCNN4, RPS3A, SCHIP1, PDE2A, CFAP70, ADM2, ZNF804B, DOK4, THAP8, TRMT112, SCN4B, ZFHX2, HELT, MAML3, TCEAL8, RPSA, ZMAT3, H3-3A, FBXW7, C3orf70, RAB4A, FLAD1, STPG1, ANKRD13D, ACTN1, FUNDC2, SRSF8, STK38L, LSM8, RPL3, KLRF2, CCDC106, CDH8, TOB1, RPL18A, PLP1, TJP1, KANK3, EDDM13, ALKBH5, LZTS3, CFAP69, COMMD6, OST4, GPR156, PTS, COX7C, TSPAN11, TRIB3, RPS18, TNKS2, MOSPD1, CLNS1A, PFDN1, NRG1, ASCL1, SUSD6, PNRC1, CCDC137, RIC1
Column: mmc3.xlsx-D56_05Gy_6h-gene_id

Paper: PMC11834077 (part 4 of 9)
